Source: Rummagene, which extracts columns of genes from supplementary tables. Genes are given as human symbols even where the study used another organism, and not in the table's order.

Genes (6): GAPDH, KDSR, NEK2, SPTLC1, ST3GAL5, UGCG
Column: v1.xml-Table_1-Gene

Paper: PMC7617138
